Paper: PMC5411060
Gene lists read by software from the paper's tables and supplementary files (Rummagene). Names were converted to human gene symbols, whatever the organism studied; row order is not kept.

Column: pone.0176826.s003.docx-0-Gene
Caption: (RPS5) was performed in order to normalize expression[42]. Primer sequences for specific sequence-confirmed amplicons (**S3 Table**)  Genes and their biological function.(DOCX)  Click here for additional data file
Genes (18): APP, ATP7A, ATP7B, B2M, COMMD1, COX17, CP, GAPDH, GSS, HPRT1, MAT1A, MAT2A, MT1A, RPL8, RPS19, RPS5, SOD1, XIAP

Column: pone.0176826.s002.docx-0-Gene
Caption: oxidative stress (GCLC, GPX1, GSHS, GSHR, GSTP1, MAT1A, MAT2A) or both (CCS and SOD1) (**S2 Table**)  Animal characteristics.(DOCX)  Click here for additional data file
Genes (15): APP, ATP7A, ATP7B, COMMD1, COX17, CP, GCLC, GPX1, GSS, GSTP1, MAT1A, MAT2A, MT1A, SOD1, XIAP

Column: pone.0176826.s004.docx-0-Gene
Caption: the pathogenesis of copper-associated hepatitis in Labrador retrievers. After Bonferroni correction for multiple testing (**S4 Table**)  P values qPCR data.(DOCX)  Click here for additional data file
Genes (18): APP, ATOX1, ATP7A, ATP7B, CCS, COMMD1, COX17, CP, GCLC, GPX1, GSS, GSTP1, MAT1A, MAT2A, MT1A, MT2A, SOD1, XIAP
